Paper: PMC6346295
Source: Rummagene, which extracts columns of genes from supplementary tables. Genes are given as human symbols even where the study used another organism, and not in the table's order.

Column: bhx250.nxml--Gene
Caption: considers the combinatorial effect of neighboring CpG sites. By using Limma method, we detected **1**  Top 25 DMRs detected in cortical neuronal nuclei between ASD and control groups. Table of main DMRs’ attributes: genomic coordinates, size, probe number, Δβ value and statistical significance, names of gene/s related to each DMR, functional (genomic location) and topological (neighborhood location) featuresMCF2LSEPT9KIAA1949MBPFAM124BBSCL2ABATGABBR1MIR124-2OPN4-LDB3SLC26A10GLT8D2GIMAP8RTN4RL1VWA5ATBX5QKIAGAP1LOC100130872-SPON2RFX4CRYBB2APC2CUX1MIR124-1NEAT1
Genes (19): ABAT, AGAP1, APC2, BSCL2, CRYBB2, CUX1, FAM124B, GABBR1, GIMAP8, GLT8D2, MBP, MCF2L, PPP1R18, QKI, RFX4, RTN4RL1, SEPTIN9, TBX5, VWA5A
